Paper: PMC7495990
Gene lists read by software from the paper's tables and supplementary files (Rummagene). Names were converted to human gene symbols, whatever the organism studied; row order is not kept.

Column: 11897_2020_Article_475.nxml--Gene_name
Caption: leading cause of death worldwide, and one of the main reasons for heart transplantation [**1**]  Known targets of RBM20APTXCACNA1CCAMK2DCAMK2GDAB1DNM3DSTDTNAENAHFHOD3FNBP1GIT2IMMTKALRNKCNIP2LDB3LMO7LRRFIP1MECP2MLIPMTMR1MYH7MYOM1NEXNNFIANPRL3NTRK3OBSCNPDLIM3PDLIM5PLEKHA5RALGPS1RTN4RYR2SEMA6DSH3KBP1SLC38A10SORBS1SPENTNNT2TPM1TRDNTTNUBE2FZNF451
Genes (45): GIT2, NTRK3, NPRL3, KALRN, NEXN, MYH7, SEMA6D, RTN4, ENAH, FNBP1, TRDN, DNM3, IMMT, LMO7, CACNA1C, FHOD3, TTN, NFIA, RYR2, CAMK2D, LDB3, MTMR1, KCNIP2, UBE2F, MLIP, SH3KBP1, PLEKHA5, DTNA, DAB1, APTX, OBSCN, TNNT2, SLC38A10, ZNF451, LRRFIP1, DST, MECP2, SPEN, SORBS1, RALGPS1, PDLIM5, MYOM1, TPM1, CAMK2G, PDLIM3
